Gene lists read by software from the paper's tables and supplementary files (Rummagene). Names were converted to human gene symbols, whatever the organism studied; row order is not kept.

Genes (22): C1orf216 CLUH CRCT1 CSMD1 DNAH9 EBF2 GABRG3 H4C1 IRX6 KCNJ8 MCCC2 NSMCE1 NUTM1 OR4B1 OR4S1 PPDPF SOX1 SYNGAP1 UNC5CL XYLT1 ZC3HAV1L ZNF132
Column: mmc4.xlsx-Table_S4-Unnamed_3
Caption: Supplemental Table 4List of ND-DMSs

Paper: PMC9719094
